Paper: PMC5396391
Source: Rummagene, which extracts columns of genes from supplementary tables. Genes are given as human symbols even where the study used another organism, and not in the table's order.

Column: v1.xml-Table_2-Gene
Genes (5): KCNC1, MRGPRX4, SERGEF, TIMD4, TPH1

Column: v1.xml-Table_4-Gene
Genes (18): AP3B1, ARSB, CKMT2, DBX1, DGKB, DMGDH, HTATIP2, LHFPL2, LRRC3B, NELL1, OXSM, PRMT3, RASGRF2, SCAMP1, SLC6A5, SSBP2, TMEM135, ZCCHC9

Column: v1.xml-Table_5-Gene
Genes (6): FOXP1, GALNT10, GRB14, SMYD3, TAFA4, VCAN
